Paper: PMC12678819
Gene lists read by software from the paper's tables and supplementary files (Rummagene). Names were converted to human gene symbols, whatever the organism studied; row order is not kept.

Column: 42004_2025_1794_MOESM1_ESM.pdf-3-Unnamed_0
Genes (7): AAK1, ABL1, BMPR2, BMX, BRAF, CASK, CDK2

Column: 42004_2025_1794_MOESM1_ESM.pdf-4-CK2a1
Genes (16): AAK1, BMPR2, BRAF, CAMK4, CDK2, CDKL1, CHEK2, CLK1, CLK3, DAPK1, DAPK3, DYRK2, FES, MERTK, STK24, TTK

Column: 42004_2025_1794_MOESM1_ESM.pdf-6-DCAMKL1
Genes (15): EPHA5, EPHA7, EPHB3, FGFR1, FGFR2, GAK, GRK5, MAP2K1, MAP2K4, MAP2K6, MAP3K5, MAPK10, MAPK8, MAPK9, MARK3

Column: 42004_2025_1794_MOESM1_ESM.pdf-7-AP3K5
Genes (15): AURKC, FLT1, MAPK10, MAPK8, MAPK9, MELK, NEK1, NEK2, NEK7, OSR1, PAK1, PAK4, PIM1, PIM3, STK26

Column: 42004_2025_1794_MOESM1_ESM.pdf-8-RSK1_b
Genes (27): BMP2K, BRD4, BRPF1, CAMK1D, CAMK1G, CDK16, CSNK1E, EPHA4, FECH, HIPK2, MST1, MYT1, PLK4, SLK, SRC, SRPK1, STK10, STK17A, STK17B, STK3, STK38L, TAF1, TRIM24, ULK1, ULK3, VRK1, WNK1

Column: 42004_2025_1794_MOESM1_ESM.pdf-9-MAP2K7
Genes (7): AURKB, DYRK1A, EPHB1, MAPK15, NQO2, SRPK3, TLK1
